Paper: PMC10864420
Source: Rummagene, which extracts columns of genes from supplementary tables. Genes are given as human symbols even where the study used another organism, and not in the table's order.

Column: 12311_2023_1514_MOESM1_ESM.docx-7-Table_S6_detailed_correlation_analyses_oculomotor_testing_and_other_parameters_in_hereditary_ataxias_significant_correlations_only
Genes (5): FXN CACNA1A TBP ATXN3 NPC1
